Source: Rummagene, which extracts columns of genes from supplementary tables. Genes are given as human symbols even where the study used another organism, and not in the table's order.

Genes (12): CD19, CCR7, MSLN, GPC3, ERBB2, CSPG4, ALK, PROM1, KDR, PSCA, BSG, CA9
Column: CAC2-45-1344.nxml-TABLE_3-Target_antigen

Paper: PMC12629864
